Paper: PMC4413995
Gene lists read by software from the paper's tables and supplementary files (Rummagene). Names were converted to human gene symbols, whatever the organism studied; row order is not kept.

Column: 12864_2015_1449_MOESM3_ESM.xls-A-Unnamed_4
Genes (220): GSTA1, OR5P2, BTN3A3, NUTM2D, UGT1A3, PCDHGA2, TRIP11, ANXA2R, SHARPIN, USP17L2, OR4D5, OR10S1, OR12D2, OR1L8, OR6C1, OR13A1, SLC49A3, OR7A10, OR1L3, OR1D2, OR8A1, OR1E1, OR1N1, OR10C1, OR7A17, OR11G2, OR4K14, H2BC26, OR4D10, OR4D9, PCDHGB4, UGT2B10, OR1J4, OR4F3, PCDHGA5, LILRB3, OR1L6, SPATA2L, H3C1, OR2B3, OR2B2, CHCHD2, OR52B4, OR4F15, OR1L1, IFNW1, ABCC4, H2BC12, TNFRSF10B, OR10Z1, OR5C1, OR2B11, OR4E2, TNFRSF10A, OR52A5, OR6C4, OR52W1, OR4C11, MAF1, AMY2A, OR4K2, OR4C12, OR10G2, HNRNPA1, OR1L4, OR13J1, PSMB5, CES1, OR6C6, OR52J3, OR51V1, KCTD5, OR1J1, OR4K17, PRSS38, OR4D2, OR7C2, OR5V1, OR4C16, KRT81, LRRC37A, NUBP2, PCDHGB2, PCDHGA7, PCDHGA9, OR6C68, SSU72, OR4N2, OR8H3, PCDHGA6, OR2J3, NDUFA6, OR4L1, OR6Q1, RALGDS, OR1A1, OR8K3, BFAR, OR6C75, PUSL1, OR4X1, PCDHA7, H2AC17, PGA3, RPS29, PILRA, BTN1A1, OR7E24, CYP4X1, OR52A1, OR5K1, TEX19, OR2G3, OR2H2, OR5T2, OR56A4, OR10AG1, OR6C2, OR5K3, FLG2, OR5F1, OR4S2, OR5J2, OR5T1, OR4F21, NUTM2F, AMY2B, OR9G1, OR8B3, AMY1A, HNRNPA2B1, NBPF11, NBPF6, GZMB, CYP4A22, OR8J3, OR11H6, OR6C3, H1-5, CYP2C18, CTSG, H2AC19, MBD3L2, PCDHGA10, POM121C, OR52D1, CDK20, OR4B1, OR2AG1, OR5H1, OR4F6, H3C14, OR4P4, OR8S1, OR4F16, OR2G6, IL1B, OR1J2, OR2AE1, KRT6C, PCDHGB6, CDK17, PDE4DIP, OR5P3, OR2M2, C1QTNF12, OR4C13, OR52N4, RNF224, OR4K1, CYP2D6, GZMH, OR5AR1, RDH16, OR4D11, IFITM1, OR2W1, OR5AN1, OR4K15, PAG1, OR56B4, OR51G2, KCTD1, ZSCAN5B, TREH, GLYAT, OR5B21, OR4K13, URGCP, OR4C46, PCDHB15, LAIR2, H2BC21, OR2S2, LILRA5, SPATA31F1, MGAT4C, OR2J1, OR2A1, OR2M3, OR14J1, ZNF322, CD163L1, SUSD4, ALPI, SLC7A3, OR10G3, POMC, OAS1, PCDHGA3, PCDHGB7, SERPINA3, OR4C15, OR4X2, OR10A3, OR4K5, OR7D4, SIGIRR, OR10X1, PCDHB6

Column: 12864_2015_1449_MOESM6_ESM.xls-C-Unnamed_7
Genes (32): OR2B3, AHNAK, OR2AG1, OR7A17, OR2M3, CYP4X1, TSSK2, OR2G6, OR8J3, OR52D1, SERPINA3, PGA3, TSSK1B, CMA1, PCDHGA7, PCDHGA2, CTSG, MYADM, OR2W1, LILRB3, KRT81, OR5D13, OR13G1, OR1J4, PCDHGB4, PHOSPHO1, ZSCAN5B, PCDHGA3, OR51G2, OR7A10, OR9A4, OR5M10

Column: 12864_2015_1449_MOESM6_ESM.xls-F-Unnamed_7
Genes (79): OR4C46, OR6C6, OR8B3, OR9G1, OR2S2, NUBP2, OR1L8, OR5H1, OR1J4, OR10C1, OR5J2, OR5P3, OR4F15, OR6C76, OR6C2, OR4F3, OR4S2, RDM1, OR7C2, BTN1A1, OR5K1, OR8K3, NDUFA6, OR4E2, OR4X2, AMY1A, OR4C11, OR52D1, OR2A2, OR1L6, OR4F16, OR4K13, BTN3A3, OR5P2, OR4N5, OR7A10, OR8H3, OR4F21, OR4K5, OR6C75, OR4K2, OR6C4, OR5C1, OR5F1, OR4C12, OR4L1, OR4K1, HNRNPA1, KCTD1, OR4P4, OR1L1, OR6C1, OR4C16, OR4K17, OR5T2, OR7A17, OR4N2, AMY2A, GSTA1, OR5AR1, OR6C3, LRRC37A, OR1L3, GZMH, GZMB, PGA3, OR4K15, OR4F6, OR4D5, OR1E1, OR10A3, OR6C65, OR4K14, OR5T1, OR13C2, AMY2B, OR52J3, OR4B1, OR10G2

Column: 12864_2015_1449_MOESM6_ESM.xls-G-Unnamed_4
Genes (8): RDH16, PCDHB6, TRIP11, UGT2B10, CDK17, PSMB5, GZMB, NBPF6
